Paper: PMC4511643
Source: Rummagene, which extracts columns of genes from supplementary tables. Genes are given as human symbols even where the study used another organism, and not in the table's order.

Column: pone.0132437.s014.docx-0-GO_0008237_molecular_function_metallopeptidase_activity
Caption: functional class enrichment except for the presence of 7 metalloprotease-encoding genes in the group (**S2 Table**)  Metalloprotease-encoding genes differentially expressed in Wt and YFP cells.Gene Ontology (GO) term enrichment analysis of the 82-gene potential competition determinant list. C = 179; O = 7; E = 0.80; R = 8.79; rawP = 1.41e-05; adjP = 0.0007. C, total genes in the GO category, O, occurrence in subject group, rawP, unadjusted P-value, adjP, false discovery adjusted P value, FC, fold change.(DOCX)  Click here for additional data file
Genes (7): ADAM12, ADAMTS1, ADAMTSL1, CPE, FAP, MMP3, TLL2

Column: pone.0132437.s013.docx-0-Unnamed_1
Caption: three were also up-regulated in YFP cells co-cultured with R1 cells (Fig 4B and **S1 Table**)  RNA expression changes mono-cultured vs. competing U2OS YFP cells.Whole-transcriptome microarray hybridization analysis of RNA expression levels in U2OS YFP cells grown for 48 hours as monocultures (YFPmono) or as 1:1 co-cultures with WT (YFPco-Wt) or R1 (YFPco-R1) cells. Expression levels changes were compared as indicated by 2-way ANOVA (culture condition, replicate). Transcripts displaying a >2-fold change in expression are listed.(DOCX)  Click here for additional data file
Genes (6): CPED1, GTSF1, IL13RA2, OR51B4, OR51B5, SLN
